Paper: PMC11762539 (part 2 of 7)
Gene lists read by software from the paper's tables and supplementary files (Rummagene). Names were converted to human gene symbols, whatever the organism studied; row order is not kept.

Column: 12920_2025_2087_MOESM5_ESM.xlsx-iNOA_endotheliocytes_DEGs-Unnamed_0
Genes (1648): A2M, ABCE1, ABCG1, ABHD17A, ABLIM1, ACAP1, ACE, ACOT13, ACP1, ACR, ACRBP, ACRV1, ACSBG2, ACTA2, ACTB, ACTG1, ACTL7A, ACTL7B, ACTL9, ACTN4, ACTR2, ACTR3, ACTRT2, ACTRT3, ADAD1, ADAM15, ADAM17, ADAM29, ADAMTS1, ADD1, ADD3, ADGRA2, ADGRF5, ADIRF, ADRM1, ADSS1, AFAP1L2, AFF4, AGBL5, AGPAT2, AHCYL1, AHNAK, AHR, AIDA, AIF1L, AK1, AK3, AKAP14, AKAP19, AKAP3, AKAP4, AKAP9, AKIRIN1, ALDH1A1, ALDOA, ALKBH7, ANAPC11, ANAPC16, ANKRD26, ANKRD7, ANP32A, ANP32B, ANP32E, ANTKMT, ANXA5, AP1S2, AP2S1, APH1B, APLNR, APOA1, APOD, APOL1, APOL3, APOL6, APOLD1, APP, APRT, AQP5, ARF4, ARF6, ARGLU1, ARHGAP17, ARHGAP28, ARHGDIA, ARHGEF12, ARHGEF3, ARID4A, ARID4B, ARL13B, ARL15, ARL2, ARL4A, ARL5A, ARL5B, ARL6IP1, ARL6IP4, ARL8B, ARPC3, ARRDC2, ASL, ASRGL1, ATAD1, ATF3, ATF4, ATF6, ATG3, ATOX1, ATP1A1, ATP1B3, ATP2A2, ATP2B1, ATP2B4, ATP5F1C, ATP5F1D, ATP5IF1, ATP5MF, ATP5MG, ATP5PF, ATP5PO, ATP6AP1, ATP6V1F, ATP6V1G1, ATRX, AURKAIP1, B3GNT5, B4GALT5, BAD, BAG1, BAG5, BANF2, BAZ1B, BBIP1, BBLN, BBX, BCAM, BCL2L14, BCL3, BCL6, BCLAF1, BCR, BECN1, BEX3, BHLHE40, BICD2, BLMH, BLOC1S1, BLOC1S6, BMP2, BMPR2, BOD1L2, BPIFA3, BRD10, BRD2, BRD4, BRDT, BRI3, BTBD1, BTG1, BTG2, C10orf120, C10orf53, C10orf62, C11orf65, C11orf71, C11orf96, C12orf75, C14orf119, C15orf61, C16orf82, C19orf33, C19orf53, C1QBP, C1R, C1S, C1orf115, C1orf56, C20orf141, C20orf144, C6orf62, CABS1, CABYR, CALCRL, CALM1, CALM3, CALR, CAMSAP2, CANX, CAPNS1, CAPZA3, CARD19, CARHSP1, CAST, CATSPERZ, CAV1, CAVIN1, CAVIN2, CAVIN3, CBX3, CBX4, CBY2, CCAR1, CCDC110, CCDC136, CCDC169, CCDC3, CCDC47, CCDC54, CCDC7, CCDC70, CCDC85B, CCDC91, CCIN, CCL14, CCM2L, CCN1, CCN2, CCNI, CCPG1, CCT3, CCT6B, CCT7, CD109, CD320, CD34, CD55, CD74, CD82, CD93, CD99, CDA, CDC26, CDC37, CDC42EP3, CDC42EP4, CDC5L, CDKN1A, CDKN3, CENPU, CEP290, CERS2, CERT1, CETN1, CFAP210, CFAP276, CFAP298, CFAP53, CFAP90, CFAP97D1, CFI, CFL1, CHCHD2, CHCT1, CHD1, CHD2, CHD4, CHID1, CHMP3, CHMP4A, CHMP4B, CHPT1, CHSY1, CIAO2B, CIB1, CIBAR1, CIMIP4, CIMIP6, CKB, CLCN3, CLDN5, CLEC3B, CLGN, CLIC1, CLIC2, CLIC4, CLK1, CLMN, CLPB, CLTA, CLTB, CLTC, CLU, CLXN, CMIP, CMPK1, CMTM2, CMTM6, CNN3, CNOT9, CNPY2, CNPY3, COA8, COIL, COL15A1, COL1A1, COL1A2, COL3A1, COMMD1, COMMD4, COPA, COPE, COPRS, COPS5, COPS9, COPZ1, COX4I1, COX5A, COX5B, COX6A1, COX7A1, COX7A2, COX7B, COX7B2, COX8C, CRAT, CREBBP, CREG1, CREM, CRHBP, CRISP2, CRISPLD2, CRTAP, CS, CSDE1, CSF3, CSNK1A1, CSNK1G2, CSNK2B, CST3, CTAG2, CTDSP2, CTNNB1, CTNND1, CTR9, CTSB, CTSC, CTSO, CTSZ, CTTN, CWC15, CWC22, CWF19L2, CXCL12, CXCL16, CXorf65, CYB5R2, CYBA, CYBRD1, CYCS, CYLC2, CYYR1, DAAM1, DAB2, DAD1, DAZAP2, DBI, DCAF1, DCN, DCP1A, DCUN1D1, DDIT4, DDR2, DDT, DDX1, DDX17, DDX18, DDX20, DDX21, DDX25, DDX3X, DDX3Y, DDX4, DDX5, DEDD, DEK, DEMA1, DESI1, DFFA, DGCR6L, DGUOK, DHRS3, DHX15, DHX9, DIPK1B, DIPK2B, DKC1, DKKL1, DLC1, DLL1, DNAJA1, DNAJA4, DNAJB8, DNAJC13, DNAJC4, DNAJC5B, DNALI1, DNTTIP2, DPCD, DPP7, DPYSL2, DPYSL3, DRAP1, DUSP1, DUSP2, DUSP5, DUSP6, DYNC1I2, DYNLL1, DYNLRB2, DYNLT1, DYNLT2B, DZIP1, EBF1, ECH1, ECPAS, ECRG4, ECSCR, EDF1, EDN1, EEF1A1, EEF1D, EFCAB11, EFCAB6, EFNA1, EFNB2, EGFL7, EGLN1, EGLN2, EGR1, EGR2, EHD1, EHD4, EIF1, EIF1AX, EIF2AK1, EIF3A, EIF3F, EIF3G, EIF3K, EIF3L, EIF4A1, EIF4A2, EIF4B, EIF4G1, EIF4G2, EIF5A2, EIF5B, EIF6, ELF1, ELK3, ELOB, ELOF1, EMC6, EMCN, EMP1, ENAH, ENDOD1, ENG, ENSA, EP300, EPB41L3, EPS8, ERBIN, ERC1, ERG, ERGIC3, ERH, ERICH2, ERICH3, ERLN, ERRFI1, ESS2, ESYT2, ETFB, ETFRF1, ETNK2, ETS1, EVA1B, EWSR1, EZR, FAAP20, FABP5, FAM107A, FAM120A, FAM133B, FAM168B, FAM171A1, FAM209A, FAM209B, FAM229A, FAM229B, FAM43A, FAM81B, FANCD2OS, FANK1, FAU, FBLN5, FBXL15, FBXL3, FBXW5, FCGRT, FDPS, FERMT2, FGD5, FHL5, FIBP, FILIP1L, FIS1, FKBP1A, FKBP2, FKBP8, FLNA, FLOT1, FLT1, FLYWCH2, FN1, FNDC11, FOSB, FOSL2, FOXC1, FOXJ3, FOXO1, FOXO3, FOXP1, FTL, FTMT, FTSJ3, FUBP1, FUZ, FXYD5, FZD4, G0S2, G3BP1, G6PC3, GABARAP, GABPA, GADD45A, GADD45GIP1, GALNT1, GALNT15, GAPDHS, GARIN1B, GARIN3, GARIN4, GARIN5A, GAS2L1, GAS6, GBP1, GBP2, GBP3, GBP4, GDI1, GET3, GID4, GIMAP1, GIMAP4, GJA4, GK2, GKAP1, GLIPR1L2, GLO1, GLRX2, GLRX5, GMFG, GNAQ, GNAS, GNB1, GNG11, GNG12, GNG5, GNL3, GOLGA4, GOLGA7, GOLGB1, GPCPD1, GPM6A, GPRC5B, GPX1, GPX3, GPX4, GRB2, GRK4, GRN, GSG1, GSTM3, GSTO2, GSTP1, GTF2A2, GTF2I, GTSF1, GTSF1L, GUK1, H1-0, H1-10, H1-7, H2AC1, H2AJ, H3-3A, H4C3, HACD3, HADHA, HAGH, HAPSTR1, HBEGF, HDDC3, HDGF, HDGFL1, HECA, HEMGN, HERPUD1, HES1, HEXIM1, HIKESHI, HILPDA, HIPK3, HLA-A, HLA-B, HLA-C, HLA-DMA, HLA-DPA1, HLA-DPB1, HLA-DQA1, HLA-DQB1, HLA-DRA, HLA-DRB1, HLA-DRB5, HLA-E, HLA-F, HLF, HMGB1, HMGB2, HMGB4, HMGCS1, HMGN3, HMOX2, HNRNPA0, HNRNPA1, HNRNPA2B1, HNRNPA3, HNRNPC, HNRNPD, HNRNPDL, HNRNPK, HNRNPL, HNRNPM, HNRNPR, HNRNPU, HNRNPUL2, HOOK1, HP1BP3, HPF1, HSBP1, HSF1, HSP90AA1, HSP90AB1, HSP90B1, HSPA4L, HSPA5, HSPA8, HSPB1, HSPB6, HSPB8, HSPD1, HSPE1, HSPG2, HSPH1, HTATSF1, HYAL2, IAH1, IARS2, ICAM2, ICAM4, ID1, ID2, ID3, IDH3G, IER2, IER5, IFI16, IFI27, IFI44, IFIH1, IFIT2, IFIT3, IFNAR1, IFT22, IFT57, IGFBP2, IGFBP3, IGFBP4, IGFBP5, IGFBP6, IGFBP7, IL1R1, IL33, IL6, IL6ST, INSIG1, INSR, INTS6, IPO7, IQCF1, IQCF2, IQCF3, IQCF5, IQGAP1, IQGAP2, IRF1, IRF2BP2, IRF2BPL, IRF9, IRGC, ISG15, ISLR, ITGA6, ITGA9, ITGB1, ITM2A, ITPRID2, IZUMO4, JPT1, JUNB, JUND, KANK3, KAT6A, KBTBD2, KCNN3, KCTD12, KCTD20, KCTD3, KDELR1, KDM2A, KDM5C, KDR, KDSR, KHDRBS1, KHDRBS3, KIAA0040, KIDINS220, KIF2B, KIF9, KLC1, KLF13, KLF2, KLF4, KLF6, KLF7, KLF9, KLHDC3, KLHDC8A, KLHL15, KMT2E, KPNA2, KPNB1, KRTCAP2, KTN1, LAGE3, LAMTOR1, LAMTOR5, LBH, LCA5L, LCN6, LDB2, LDHC, LELP1, LEMD1, LEPR, LEPROT, LGALS1, LIAT1, LIFR, LIMS1, LIMS2, LIPA, LITAF, LKAAEAR1, LMBRD1, LMO2, LMO4, LPCAT4, LRP1, LRPAP1, LRRC27, LRRC71, LRRC8C, LRTM3, LRTOMT, LRWD1, LSM14A, LSM2, LSM3, LSM4, LSM7, LTA4H, LTAP1, LTBP4, LTC4S, LURAP1, LY6E, LYL1, LYLDT1, LYPD4, LYPLA1, LYZL1, LYZL2, MAEL, MAF1, MAFF, MAGED1, MAN1A2, MANF, MAP1B, MAP1LC3A, MAP1LC3B, MAP2, MAP2K2, MAP3K11, MAP4K4, MAPRE1, MARCKS, MARK3, MATR3, MBD2, MCAM, MCL1, MCRIP1, MCTP1, MDFIC, MDH2, MEA1, MECOM, MED10, MEF2A, MEF2C, METAP2, METTL26, MFAP3L, MFF, MFSD1, MGMT, MGP, MICOS10, MICOS13, MIF, MIMS2, MINDY4, MISFA, MKRN2, MLF1, MLLT1, MLLT6, MMP2, MMP24OS, MMP28, MNS1, MOB1A, MOCS2, MORF4L1, MORN2, MORN5, MPC1, MPC2, MPDZ, MPHOSPH8, MPLKIP, MRPL14, MRPL17, MRPL36, MRPL40, MRPL41, MRPL51, MRPL54, MRPL55, MRPS15, MRPS21, MRPS26, MRTFB, MS4A14, MS4A5, MS4A6E, MSL1, MSN, MSX1, MT-ATP6, MT-ATP8, MT-CO1, MT-CO2, MT-CO3, MT-CYB, MT-ND1, MT-ND2, MT-ND3, MT-ND4, MT-ND4L, MT-ND5, MT-ND6, MT1X, MTX1, MXD4, MYADM, MYCT1, MYDGF, MYG1, MYH11, MYH9, MYL12A, MYL12B, MYL6, MYLIP, MYO5C, MZT2A, MZT2B, NAA10, NAA20, NAA38, NACA, NAP1L1, NAPA, NARF, NASP, NCOA4, NCOA7, NCOR2, NCSTN, NDRG1, NDRG2, NDRG3, NDRG4, NDUFA1, NDUFA11, NDUFA12, NDUFA13, NDUFA2, NDUFA8, NDUFAF3, NDUFB10, NDUFB11, NDUFB4, NDUFB6, NDUFB7, NDUFB8, NDUFC2, NDUFS6, NDUFS7, NDUFS8, NDUFV2, NECTIN2, NEDD8, NEDD9, NELFE, NEMF, NENF, NES, NET1, NEURL1B, NFE2L1, NFIC, NFIL3, NFIX, NFKBIZ, NGLY1, NHERF2, NIBAN1, NIPBL, NKAPL, NME3, NME5, NOA1, NOLC1, NONO, NOP53, NOP58, NOSIP, NPM1, NPTX2, NR2F2, NR4A1, NR4A2, NREP, NRIP3, NSA2, NSRP1, NSUN6, NTHL1, NTN4, NUCKS1, NUCLEOLIN, NUDT14, NUFIP2, NUPR1, NUPR2, OAT, OAZ3, OBSL1, OCIAD2, ODF1, ODF2, OGFR, OS9, OSMR, OTUB2, PABPC1, PABPC4, PACS1, PAF1, PAFAH1B3, PAM, PAQR7, PARK7, PARN, PARP9, PBX1, PCBP1, PCDH17, PCF11, PCNX1, PCP2, PCYT2, PDCD5, PDCD6IP, PDCL2, PDGFC, PDGFRA, PDHA2, PDLIM2, PDLIM5, PDXK, PEA15, PEG3, PET100, PFKP, PFN3, PGAM2, PGBDF, PGK2, PGP, PHACTR4, PHB1, PHF7, PHKG2, PHLDA1, PHPT1, PIM1, PIN1, PITPNM3, PJA2, PKP4, PLAAT1, PLAAT3, PLAAT5, PLAT, PLCZ1, PLEKHO1, PLK2, PLK3, PLP2, PLPP3, PLS3, PLSCR4, PMAIP1, PNKD, PNN, PNP, PNPLA2, PNRC2, POLE4, POLR2E, POLR2F, POLR2I, POLR2L, POMP, PPA1, PPDPF, PPIB, PPIG, PPM1G, PPP1R12A, PPP1R14A, PPP1R14B, PPP1R15B, PPP1R18, PPP1R7, PPP2R5C, PPP2R5E, PPP3CA, PPP3R1, PPP3R2, PPP4R3B, PPTC7, PRDX2, PRDX5, PRELID1, PRH1, PRKAR1A, PRM1, PRM2, PRNP, PROCA1, PROX1, PRPF19, PRPF38B, PRPF40A, PRR30, PRRC2B, PRSS23, PRSS58, PSAP, PSIP1, PSMA1, PSMA2, PSMA4, PSMA7, PSMB1, PSMB3, PSMB7, PSMB9, PSMC1, PSMD8, PSME2, PSMF1, PSMG1, PSMG2, PTBP1, PTEN, PTGDS, PTMS, PTP4A2, PTPN11, PTPRM, PTRHD1, PTTG1, PXDC1, PYCARD, PYURF, QKI, RAB12, RAB1A, RAB1B, RAB31, RAB34, RAB5B, RAB5IF, RAB7A, RABAC1, RABGAP1, RABIF, RAC1, RACK1, RAD21, RALB, RAMP2, RAMP3, RANBP1, RANGAP1, RAP1B, RAP2A, RAPGEF2, RASIP1, RASSF3, RB1CC1, RBBP6, RBIS, RBM25, RBM39, RBMS1, RBMX, RBMXL1, RBP7, RBX1, RCN1, RDH11, RDX, REEP6, RELA, RERE, RETREG1, REX1BD, RGCC, RGS2, RGS22, RGS3, RHOB, RHOC, RHOJ, RIPOR1, RNASE1, RNASEH2C, RND2, RNF114, RNF122, RNF138, RNF139, RNF141, RNF151, RNF181, RNF187, RNF19B, RNF32, RNF7, RNH1, ROCK1, ROCK2, ROPN1, ROPN1B, ROPN1L, RPL10, RPL10L, RPL11, RPL13, RPL13A, RPL14, RPL15, RPL17, RPL18, RPL18A, RPL19, RPL23, RPL23A, RPL24, RPL26, RPL27A, RPL28, RPL3, RPL31, RPL35, RPL35A, RPL36A, RPL36AL, RPL37, RPL37A, RPL38, RPL39L, RPL4, RPL41, RPL7, RPL7A, RPL8, RPLP0, RPLP1, RPN2, RPP38, RPS10, RPS12, RPS15, RPS15A, RPS17, RPS19BP1, RPS2, RPS20, RPS21, RPS23, RPS26, RPS28, RPS3, RPS3A, RPS4X, RPS4Y1, RPS5, RPS6, RPS6KA3, RPS7, RPS9, RPSA, RSAD2, RSF1, RSL1D1, RSL24D1, RTL8C, RTRAF, RUNX1T1, RUSF1, RUVBL2, RXRA, RYBP, S100A10, S100A11, S100A13, S100A6, S1PR1, SAMD4A, SAMHD1, SAV1, SCAF11, SCAND1, SCARB2, SCCPDH, SCD5, SCML1, SCP2D1, SDC4, SEC31A, SEC61B, SEC63, SELE, SELENOH, SELENOK, SELENOM, SELENOP, SELENOW, SEMA3G, SEMA4A, SENP6, SEPHS2, SERBP1, SERF2, SERINC1, SERPINA3, SERPINB1, SERPINB6, SERPINE1, SERPINE2, SERPINF1, SERTAD2, SET, SETD5, SETD7, SF3B1, SF3B5, SF3B6, SFPQ, SFRP1, SGK1, SH3BP4, SH3GL3, SH3RF2, SHANK3, SHARPIN, SHCBP1L, SHE, SIVA1, SKP1, SLC1A5, SLC25A25, SLC25A36, SLC25A37, SLC29A1, SLC2A3, SLC38A2, SLC39A1, SLC39A13, SLC39A14, SLC39A3, SLC3A2, SLCO2B1, SLFN11, SLK, SLTM, SMARCA1, SMARCA2, SMARCC1, SMCP, SMIM26, SMIM47, SMKR1, SNCG, SNRPB, SNRPE, SNRPN, SNU13, SNW1, SNX1, SNX6, SOCS2, SOD1, SOD2, SOX18, SOX30, SPA17, SPACA1, SPACA3, SPACA4, SPACA7, SPACA9, SPACDR, SPARC, SPATA12, SPATA17, SPATA18, SPATA19, SPATA22, SPATA24, SPATA3, SPATA33, SPATA4, SPATA46, SPATA6, SPATA7, SPATS1, SPEM1, SPHK1, SPINK2, SPMIP3, SPMIP4, SPMIP5, SPMIP6, SPMIP9, SPNS2, SPRY1, SPSB3, SREK1, SRF, SRP14, SRP72, SRP9, SRPK1, SRPK2, SRPRA, SRSF1, SRSF11, SRSF2, SRSF5, SSB, SSBP3, SSBP4, SSH1, SSR4, SSRP1, SSX2IP, ST13, ST6GALNAC2, STARD10, STARD7, STAT5A, STAU1, STIM1, STK11, STOML2, STUB1, STX16, SUN2, SUPT6H, SURF2, SWAP70, SWI5, SYNCRIP, SYNE1, SYNJ2BP, SYNPO, TAF10, TAF1D, TAF9, TAGLN, TAGLN2, TAP1, TAP2, TARDBP, TAX1BP3, TBCB, TBL2, TBPL1, TCAF1, TCEAL3, TCEAL4, TCEAL9, TCERG1, TCF12, TCF7L1, TCF7L2, TCP10L, TCP11, TEKTIP1, TENT5A, TERF2IP, TEX26, TEX30, TEX35, TEX38, TEX44, TFPI2, TGFBR3, TGOLN2, THAP12, THBD, THBS1, THOC2, THYN1, TIAM1, TIFA, TIMD4, TIMM8B, TIMP1, TIMP2, TIMP3, TLE4, TLE5, TM4SF1, TM9SF3, TMA7, TMBIM1, TMBIM4, TMCO2, TMCO5A, TMED10, TMED2, TMEM134, TMEM141, TMEM147, TMEM160, TMEM192, TMEM210, TMEM219, TMEM245, TMEM247, TMEM270, TMEM31, TMEM87A, TMSB10, TNFAIP3, TNFRSF10A, TNFRSF10B, TNFRSF10D, TNP1, TNP2, TNPO1, TNRC6A, TNS1, TNS2, TOB1, TOMM7, TOMM70, TPD52L3, TPGS2, TPM2, TPM3, TPM4, TPP1, TPP2, TPPP2, TPT1, TRA2B, TRAK1, TRAK2, TRAM1, TRAPPC1, TRIB1, TRIM2, TRIM36, TRIM47, TRIM56, TRIR, TSACC, TSHZ1, TSHZ2, TSKS, TSPAN16, TSPAN18, TSPAN4, TSPAN7, TSPO, TSPYL2, TSSC4, TSSK1B, TSSK2, TSSK6, TTC29, TTC39A, TUBA3C, TUBA3D, TUBB4B, TUBG1, TXNIP, U2AF2, UACA, UBA1, UBA52, UBB, UBC, UBE2B, UBE2G2, UBE2H, UBE2J2, UBE2N, UBE2Q1, UBE2S, UBE3A, UBL4B, UBL5, UBQLN3, UBXN1, UCHL3, UFC1, UGCG, UHMK1, UQCC2, UQCR10, UQCR11, UQCRFS1, USP12, USP2, USP47, USP48, USP7, UTP11, UXT, VAMP5, VAT1, VCF1, VEZF1, VEZT, VIM, VKORC1, VPS28, VPS29, VRK3, VWA1, VWF, WAC, WASHC3, WBP11, WDR82, WDR83OS, WSB1, WT1, XAF1, XRCC6, XRN2, YAP1, YBX1, YBX2, YBX3, YES1, YLPM1, YPEL1, YTHDC1, YWHAB, YWHAE, YWHAG, YWHAZ, YY1, ZBTB16, ZC3H11D, ZC3H13, ZC3H6, ZC3HAV1, ZCCHC24, ZFAND5, ZFP36, ZFP36L1, ZMAT2, ZMYND10, ZMYND11, ZNF395, ZNF428, ZNF703, ZNF706, ZNHIT3, ZPBP, ZPBP2, ZRANB2

Column: 12920_2025_2087_MOESM5_ESM.xlsx-KS_Sertoli_cells_DEGS-Unnamed_0
Genes (2246): AAMDC, AASDHPPT, ABCF1, ABCG1, ABHD1, ABHD2, ABRACL, ACAP1, ACE, ACE2, ACO2, ACOT13, ACOT2, ACRBP, ACRV1, ACSBG2, ACSL3, ACSS1, ACTB, ACTG1, ACTL7A, ACTL7B, ACTL9, ACTR10, ACTRT2, ACTRT3, ACYP2, ADAD1, ADAM10, ADAM17, ADAM29, ADAM33, ADD1, ADH5, ADI1, ADIG, ADIPOR1, ADIPOR2, ADIRF, ADK, ADO, ADORA1, ADSS1, ADSS2, AFF4, AFG1L, AGBL5, AGFG1, AGPAT3, AGPAT5, AHCTF1, AHCYL1, AHI1, AIP, AK4, AKAP1, AKAP12, AKAP13, AKAP14, AKAP19, AKAP3, AKAP4, AKIP1, AKIRIN1, AKR1A1, AKR1B1, AKR1C1, AKR7A2, AKT1S1, AKT3, ALDH1A1, ALDH9A1, ALDOA, ALKBH7, ALMS1, AMH, AMN1, ANAPC13, ANAPC16, ANG, ANKIB1, ANKLE2, ANKRD11, ANKRD12, ANKRD13A, ANKRD18A, ANKRD36C, ANKRD42, ANKRD7, ANKS1A, ANXA11, ANXA2, ANXA7, AP1G1, AP1S1, AP1S2, AP2B1, AP2M1, AP2S1, AP3D1, AP3S1, APEX1, APH1B, APMAP, APOBEC3G, APOC1, APOD, APOE, APPBP2, APRT, AQP5, AR, ARAP2, ARC, ARF4, ARF5, ARFGEF1, ARHGAP26, ARHGAP28, ARHGAP35, ARHGAP5, ARID2, ARID4B, ARIH1, ARL3, ARL4A, ARL5B, ARL6IP4, ARLN, ARMC10, ARMC12, ARMCX6, ARPC3, ARPC4, ASB17, ASMTL, ASPNAT, ASRGL1, ATAD1, ATF7IP, ATF7IP2, ATG12, ATL3, ATMIN, ATOX1, ATP1A3, ATP1B3, ATP2A2, ATP5F1A, ATP5F1B, ATP5F1C, ATP5F1D, ATP5F1E, ATP5MC2, ATP5MC3, ATP5ME, ATP5MF, ATP5MG, ATP5MJ, ATP5MK, ATP5PD, ATP5PF, ATP5PO, ATP6V0D1, ATP6V0E1, ATP6V1A, ATP6V1E1, ATP6V1G1, ATP9A, ATXN2L, AURKAIP1, AZGP1, B2M, B4GALT1, B4GALT5, BABAM1, BACC1, BACE1, BAD, BAG1, BAG5, BAG6, BANF1, BANF2, BAP1, BAX, BAZ1A, BAZ2B, BBIP1, BBLN, BCAP29, BCAR1, BCAT1, BCL2L14, BCLAF1, BCORL1, BDH2, BET1, BEX1, BEX2, BEX3, BEX4, BEX5, BIRC3, BLOC1S1, BLVRA, BLVRB, BOD1L1, BOD1L2, BOLA3, BOLL, BPIFA3, BPTF, BRD2, BRD4, BRD8, BRDT, BRI3, BRWD3, BSG, BST2, BTBD6, BTF3, BTF3L4, BTG1, BTG3, BZW1, C10orf120, C10orf53, C10orf62, C11orf58, C11orf65, C11orf71, C11orf96, C12orf57, C16orf82, C17orf58, C18orf32, C19orf53, C1D, C1QBP, C1R, C1S, C1orf185, C1orf56, C20orf141, C20orf144, C20orf96, C21orf91, C22orf23, C3orf22, C5orf52, C6orf62, C6orf89, C7, C8orf88, CA2, CABS1, CABYR, CACUL1, CADM1, CALCOCO2, CALM2, CALM3, CAMK1, CAMLG, CAMTA1, CANX, CAPRIN1, CAPZA2, CAPZA3, CAPZB, CARD19, CARHSP1, CASC3, CAST, CATSPERT, CATSPERZ, CBR1, CBX4, CBY2, CCDC110, CCDC112, CCDC124, CCDC126, CCDC136, CCDC169, CCDC179, CCDC186, CCDC188, CCDC28B, CCDC34, CCDC42, CCDC54, CCDC57, CCDC62, CCDC7, CCDC70, CCDC74A, CCDC74B, CCDC82, CCDC85B, CCDC88A, CCDC90B, CCDC91, CCDC92, CCIN, CCK, CCL2, CCNG1, CCNI, CCNY, CCS, CCSER2, CCT2, CCT5, CCT6B, CCT8, CD151, CD59, CD63, CD74, CD81, CD83, CD9, CD99, CDC123, CDC34, CDC42EP1, CDC5L, CDK19, CDKN3, CDV3, CELF1, CELSR2, CENPU, CEP112, CEP164, CEP170, CEP350, CEP41, CEP43, CEP57, CEP63, CEP70, CEP85L, CETN1, CETN2, CFAP107, CFAP184, CFAP210, CFAP276, CFAP36, CFAP53, CFAP90, CFAP91, CFAP97, CFAP97D1, CFD, CFL1, CFL2, CHCHD10, CHCHD2, CHCT1, CHD1, CHD4, CHGA, CHIC2, CHKA, CHLSN, CHMP2A, CHMP4A, CHMP5, CHODL, CHPT1, CHURC1, CIAO2A, CIAO2B, CIBAR1, CIMIP1, CIMIP4, CIMIP6, CIRBP, CISD2, CITED2, CITED4, CKAP5, CKB, CLGN, CLIC1, CLMN, CLNS1A, CLPB, CLTA, CLTC, CLXN, CMAS, CMTM2, CMTR1, CNBP, CNIH1, CNN1, CNN3, CNNM1, CNOT9, CNPY2, CNTRL, COA3, COA6, COA8, COIL, COMMD6, COMT, COPE, COPRS, COPS6, COPS8, COPS9, COPZ1, CORO2A, COTL1, COX14, COX16, COX17, COX20, COX4I1, COX5B, COX6A1, COX6B1, COX6C, COX7A2L, COX7B, COX7B2, COX7C, COX8A, COX8C, COXFA4, COXFA4L3, CPE, CPEB2, CPNE5, CPT1A, CRAT, CREB1, CREM, CRISP2, CRYAB, CRYBG3, CSDE1, CSNK1D, CSNK1E, CSNK1G2, CSNK2A1, CSNK2A2, CSNK2B, CSPP1, CSRP1, CST3, CSTB, CTAG2, CTNNA2, CTNNAL1, CTNNB1, CTSA, CTSC, CUEDC2, CUL3, CUL9, CUTA, CXCL16, CXCL2, CXXC5, CXorf65, CYB5A, CYB5R3, CYC1, CYCS, CYLC1, CYLC2, CYP11A1, CZIB, DAAM1, DAD1, DAP, DAP3, DAPL1, DAZL, DBF4, DCAF10, DCAF5, DCAF6, DCBLD2, DCN, DCTN1, DCTN2, DCTN3, DCTN6, DCTPP1, DCUN1D1, DCUN1D4, DDAH2, DDI1, DDX17, DDX20, DDX25, DDX27, DDX39A, DDX3X, DDX3Y, DDX4, DDX42, DDX47, DECR1, DEFB119, DEFB123, DESI1, DESI2, DGCR6L, DGUOK, DHRS4L2, DHX36, DHX57, DIABLO, DIAPH2, DIS3, DKKL1, DLD, DLK1, DMAC1, DMAC2L, DMWD, DNAAF8, DNAJA1, DNAJA4, DNAJB1, DNAJB8, DNAJB9, DNAJC18, DNAJC19, DNAJC2, DNAJC21, DNAJC27, DNAJC4, DNAJC5B, DNAL1, DNAL4, DNALI1, DNM1L, DPCD, DPM1, DPM2, DPM3, DPP6, DPY19L1, DPY30, DPYSL2, DRAP1, DRC9, DSTN, DUS1L, DUSP2, DUSP5, DXO, DYDC1, DYNC1H1, DYNC1I2, DYNC1LI2, DYNC2I1, DYNLL2, DYNLRB1, DYNLRB2, DYNLT1, DZIP1, EAPP, EBPL, ECH1, ECRG4, EDF1, EDRF1, EEF1A1, EEF1B2, EEF1D, EEF1G, EEF2, EFCAB11, EFHD2, EGR1, EGR2, EGR3, EGR4, EHBP1, EHD1, EID1, EIF1, EIF2A, EIF3A, EIF3B, EIF3E, EIF3F, EIF3H, EIF3I, EIF3K, EIF3L, EIF3M, EIF4A1, EIF4A2, EIF4E, EIF4EBP1, EIF4G3, EIF4H, EIF5, EIF5A2, EIF5AL1, EIF6, EIPR1, ELL2, ELOC, EMC4, EMD, EMG1, EMP3, ENAH, ENG, ENO1, ENSA, ENY2, EPB41L2, EPB41L3, EPHB1, EPHX1, ERBB4, ERG28, ERH, ERICH2, ERICH3, ERLN, ERVK3-1, ESCO1, ESD, ESPN, ESS2, ETF1, ETFA, ETFB, ETNK1, ETNK2, EXOC3, EXOC5, EXOSC9, EZR, FAAH, FAAP20, FAF1, FAIM, FAM120B, FAM13A, FAM161A, FAM162A, FAM187B, FAM209A, FAM209B, FAM220A, FAM229A, FAM229B, FAM236A, FAM50A, FAM53C, FAM76B, FAM81B, FAM8A1, FANCD2OS, FANK1, FATE1, FAU, FBLN2, FBRS, FBRSL1, FBXL19, FBXO24, FBXO25, FBXO39, FBXW5, FCGRT, FDPS, FDX2, FEM1B, FGD4, FGFBP2, FHL1, FHL5, FKBP1A, FLVCR2, FNDC11, FNDC8, FOSB, FOXO3, FOXP1, FRAT1, FRMD6, FSCN3, FSIP2, FTH1, FTL, FTMT, FUCA2, FUNDC1, FUZ, FXN, FXR1, FXYD1, FXYD6, G0S2, G2E3, G6PD, GABARAP, GABARAPL2, GADD45A, GADD45GIP1, GAK, GAMT, GANAB, GAPDH, GAPDHS, GARIN1B, GARIN3, GARIN4, GARIN5A, GATAD2A, GATM, GCSH, GET3, GFUS, GGA1, GGCT, GGN, GGNBP2, GID4, GIGYF2, GIT1, GJA1, GK2, GKAP1, GLG1, GLIPR1L2, GLO1, GLRX2, GLRX5, GLUL, GMPR, GMPS, GNA11, GNAI2, GNAS, GNB1, GNB2, GNG10, GNG2, GNG5, GOLGA4, GOLGA7, GOLGA8A, GOLGA8B, GOLGB1, GOLM1, GOSR1, GPI, GPM6A, GPR135, GPR137, GPRC5B, GPX1, GPX3, GPX4, GREM1, GRHPR, GRIPAP1, GRK4, GSE1, GSG1, GSK3B, GSKIP, GSN, GSPT1, GSTA1, GSTA2, GSTA4, GSTM3, GSTM4, GSTO1, GSTP1, GTF2A1, GTF2H5, GTSF1, GTSF1L, GUK1, H1-2, H1-7, H2AC1, H2AJ, H2AZ2, H3-3A, H4C3, HABP4, HACD2, HADH, HAPSTR1, HBB, HCFC1R1, HCFC2, HDAC11, HDDC2, HDGF, HDGFL1, HDLBP, HEBP1, HEMGN, HERPUD2, HIBADH, HIGD1A, HIGD2A, HIKESHI, HINT1, HINT2, HINT3, HIP1, HIPK1, HLA-A, HLA-B, HLA-C, HLA-DPB1, HLA-DRB1, HLA-E, HLTF, HMG20B, HMGB1, HMGB2, HMGB4, HMGN1, HMGN2, HMGN3, HMGN5, HMOX2, HNRNPA0, HNRNPA1, HNRNPDL, HNRNPH2, HNRNPK, HNRNPU, HOOK1, HOOK3, HPF1, HPRT1, HPS3, HSBP1, HSD17B10, HSP90AA1, HSP90AB1, HSP90B1, HSPA1A, HSPA1B, HSPA1L, HSPA4L, HSPA5, HSPB1, HSPE1, HSPH1, HUWE1, HYOU1, ICA1, ID2, ID4, IDH3G, IER2, IER3, IER3IP1, IFI27, IFI27L2, IFI6, IFITM2, IFITM3, IFT122, IFT172, IFT22, IFT38, IFT52, IFT54, IFT57, IFT88, IGFBP4, IGFBP5, IGFBP6, IGFBP7, IGSF11, IK, IL15RA, IL32, ILF3, ILRUN, IMPDH2, ING1, ING4, INHA, INHBB, INPP1, INSL3, IPO5, IQCE, IQCF1, IQCF2, IQCF3, IQCF5, IQGAP2, IRGC, ISCU, ISG20L2, ISOC2, ITGB1BP1, ITM2A, ITM2B, ITM2C, ITPR3, IZUMO2, IZUMO4, JAK1, JAM3, JARID2, JCAD, JPT1, JTB, JUND, KALRN, KAT6B, KATNA1, KCMF1, KDM1A, KDM2A, KDM5A, KDM5B, KEL, KGD4, KHDRBS3, KHSRP, KIAA0586, KIAA1210, KIAA1217, KIAA2013, KIF1B, KIF2A, KIF2B, KIF2C, KIF3A, KIF3B, KIF5B, KIF5C, KIF9, KIFAP3, KIFC3, KLHDC10, KLHDC9, KMT2A, KMT2C, KNSTRN, KPNA2, KPNA3, KPNA4, KPNA6, KPNB1, KRT10, KRTCAP2, KTN1, KYAT3, LAMTOR1, LAMTOR2, LAMTOR4, LAMTOR5, LAPTM4B, LARP1B, LCA5L, LCMT1, LDHB, LDHC, LELP1, LEMD1, LENG8, LGALS1, LGALS3, LGALS3BP, LGALS8, LIAT1, LKAAEAR1, LLPH, LMBR1L, LMNA, LONRF1, LPGAT1, LPIN1, LPIN2, LPP, LRP8, LRPPRC, LRRC27, LRRC41, LRRC71, LRRC73, LRRCC1, LRRFIP2, LRRIQ1, LRRIQ3, LRTM3, LRTOMT, LRWD1, LSM1, LSM12, LSM14B, LSM2, LSM3, LSM5, LSM7, LSM8, LSR, LTAP1, LTBP4, LTN1, LUC7L3, LURAP1, LY6E, LYAR, LYLDT1, LYPD4, LYPLA1, LYRM1, LYZL1, LYZL2, LYZL6, LZIC, MACF1, MAEL, MAF1, MAFG, MAGED2, MAGEF1, MAGOH, MALSU1, MAN1A2, MANBAL, MAP1B, MAP2K2, MAP3K13, MAP4, MAP4K4, MAP7, MAPK3, MAPK6, MAPKAPK2, MAPKBP1, MAPRE3, MARCKSL1, MARK3, MARK4, MAT2A, MATR3, MBD1, MBOAT7, MCL1, MCRIP1, MDH1, MDH2, MDK, MDN1, MEA1, MED10, MED13, MED7, MEIOC, MEPCE, METAP1, METTL5, MEX3C, MEX3D, MFAP3L, MFF, MFGE8, MFSD2A, MGP, MGST2, MGST3, MICAL2, MICOS10, MID1IP1, MIDN, MIEF1, MIF, MISFA, MKNK2, MKRN1, MKRN2, MLEC, MLF1, MLF2, MLLT10, MLLT6, MMP15, MMP23B, MNDA, MNS1, MOCS2, MORC4, MORF4L2, MORN2, MORN3, MORN5, MOSPD3, MPC2, MPG, MRFAP1, MRGBP, MRPL12, MRPL16, MRPL20, MRPL22, MRPL23, MRPL24, MRPL27, MRPL32, MRPL33, MRPL37, MRPL38, MRPL4, MRPL41, MRPL50, MRPL53, MRPS12, MRPS15, MRPS18C, MRPS23, MRPS26, MRPS28, MRPS34, MRPS6, MS4A14, MS4A5, MS4A6E, MSTO1, MT-ATP8, MT1E, MT1X, MT2A, MTCH1, MTCH2, MTHFS, MTLN, MTMR4, MTPN, MVP, MXI1, MYC, MYCBP2, MYDGF, MYG1, MYH9, MYL12A, MYL12B, MYL6, MYL6B, MYL9, MYO10, MYO6, MYO9A, MYO9B, MZT2B, NAA10, NAA50, NABP1, NACA, NACA2, NANS, NAPA, NAXD, NAXE, NBAS, NBDY, NBR1, NCBP2AS2, NDFIP1, NDRG2, NDRG3, NDRG4, NDST1, NDUFA1, NDUFA11, NDUFA12, NDUFA13, NDUFA3, NDUFA5, NDUFA6, NDUFA7, NDUFAB1, NDUFAF3, NDUFAF7, NDUFAF8, NDUFB1, NDUFB11, NDUFB2, NDUFB3, NDUFB4, NDUFB5, NDUFB6, NDUFB7, NDUFB8, NDUFB9, NDUFC2, NDUFS2, NDUFS3, NDUFS4, NDUFS5, NDUFS8, NDUFV2, NECTIN2, NEDD8, NENF, NF1, NFATC2IP, NFE2L1, NFE2L2, NFKBIA, NFKBIB, NFKBIL1, NGLY1, NGRN, NHP2, NICOL1, NINJ1, NIPSNAP2, NIPSNAP3A, NKAPL, NKTR, NKX2-8, NKX3-1, NLK, NLRP1, NME1, NME4, NME5, NOL10, NOL4L, NONO, NOP10, NOP16, NOP53, NPC2, NPM1, NR4A1, NR6A1, NRDC, NRIP3, NSD1, NSD2, NSG1, NSUN4, NTPCR, NUBP1, NUCLEOLIN, NUDT10, NUDT11, NUF2, NUFIP2, NUP155, NUP214, NUP58, NUP62, NUP98, NUPR1, NUPR2, NUTF2, OAZ1, OAZ3, OBSL1, OCIAD1, OCIAD2, ODC1, ODF1, ODF2, OGA, OOSP2, OPTN, ORMDL3, OSBPL10, OSCP1, OSER1, OSR2, OST4, OSTC, OSTF1, OTUB2, OTUD4, OXCT2, OXR1, PABPC1, PABPC3, PABPN1, PACRG, PAFAH1B1, PAGR1, PALLD, PAOX, PAPOLA, PAQR3, PAQR7, PARK7, PAWR, PAXX, PBK, PCBD1, PCBP2, PCGF5, PCM1, PCMT1, PCNP, PCNT, PCP2, PCSK4, PCYT2, PDCD6, PDCD7, PDCL2, PDE1A, PDHA1, PDHA2, PDHB, PDLIM4, PDXDC1, PDXK, PDZD8, PEA15, PEAK1, PEF1, PEG10, PEG3, PEPD, PER1, PER2, PERP, PES1, PET100, PEX2, PEX39, PFDN1, PFDN6, PFKL, PFKP, PFN1, PFN2, PFN3, PFN4, PGAM1, PGAM2, PGBDF, PGK1, PGK2, PGLS, PGP, PGRMC1, PGRMC2, PHACTR2, PHB2, PHF20, PHF20L1, PHF7, PHGDH, PHKG2, PHOSPHO1, PHPT1, PIAS2, PIAS4, PIERCE1, PIH1D2, PIK3C2A, PIN4, PINK1, PKM, PLAAT1, PLAAT3, PLAAT5, PLAC9, PLCZ1, PLEKHA1, PLEKHB1, PLEKHO1, PLIN3, PLP2, PLPP3, PLTP, PMF1, PMP22, PMS1, PNMA3, POLB, POLE4, POLK, POLR2A, POLR2F, POLR2G, POLR2J, POLR2K, POLR2L, POLR3GL, POP7, PPA1, PPDPF, PPFIA1, PPIA, PPIB, PPIH, PPM1A, PPM1G, PPM1K, PPP1CA, PPP1CC, PPP1R12A, PPP1R14A, PPP1R14B, PPP1R16A, PPP1R1B, PPP1R36, PPP1R7, PPP2R1A, PPP2R1B, PPP2R3C, PPP2R5E, PPP3R2, PPP4C, PPP4R1, PRAF2, PRDX1, PRDX2, PRDX3, PRDX4, PRDX5, PRDX6, PRELID1, PRH1, PRKAA1, PRKACA, PRKAR2A, PRKCB, PRKCE, PRKX, PRM1, PRM2, PRM3, PRMT1, PRND, PRNP, PROCA1, PRPH, PRPS2, PRR13, PRR30, PRRC2B, PRRC2C, PRSS37, PRSS54, PSAT1, PSD3, PSMA1, PSMA2, PSMA3, PSMA5, PSMA7, PSMB2, PSMB3, PSMB5, PSMB7, PSMD9, PSME1, PSME2, PSME3IP1, PSME4, PSMF1, PSMG1, PSORS1C1, PTBP3, PTDSS2, PTGDS, PTMA, PTMS, PTP4A1, PTP4A2, PTPA, PTPN1, PTS, PTTG1, PUF60, PURB, PYM1, PYURF, QKI, QSOX1, RAB11FIP1, RAB11FIP4, RAB11FIP5, RAB18, RAB1A, RAB21, RAB31, RAB3IP, RAB5C, RAB5IF, RAB7A, RABGAP1, RABGGTB, RABIF, RABL6, RAC1, RAC3, RACK1, RAD17, RAD21, RAD23B, RALGPS2, RALY, RAN, RANBP2, RANBP9, RANGAP1, RANGRF, RAP1A, RAP1B, RAP1GDS1, RARRES2, RASSF8, RB1CC1, RBBP6, RBBP7, RBIS, RBL2, RBM25, RBM26, RBM3, RBM42, RBM5, RBMX, RBP1, RBX1, RCOR3, RDH11, REEP1, REEP3, REG3G, REST, RETREG1, RETREG2, RETREG3, RFX2, RGS22, RGS5, RHEB, RHOA, RHOC, RHOG, RIBC1, RIOK3, RMND5B, RNASE4, RND2, RNF114, RNF138, RNF139, RNF141, RNF151, RNF157, RNF168, RNF181, RNF19A, RNF19B, RNF216, RNF32, RNF38, RNF5, RNH1, RO60, ROCK1, ROMO1, ROPN1, ROPN1B, ROPN1L, RORA, RPA3, RPGRIP1, RPL10, RPL10A, RPL10L, RPL11, RPL12, RPL13, RPL13A, RPL14, RPL15, RPL17, RPL18, RPL18A, RPL19, RPL21, RPL22, RPL22L1, RPL23, RPL23A, RPL24, RPL26, RPL27, RPL27A, RPL28, RPL29, RPL3, RPL30, RPL31, RPL32, RPL34, RPL35, RPL35A, RPL36, RPL36A, RPL36AL, RPL37, RPL37A, RPL38, RPL39, RPL39L, RPL4, RPL41, RPL5, RPL6, RPL7, RPL7A, RPL8, RPL9, RPLP0, RPLP1, RPLP2, RPP38, RPS10, RPS11, RPS12, RPS13, RPS14, RPS15, RPS15A, RPS16, RPS17, RPS18, RPS19, RPS20, RPS21, RPS23, RPS24, RPS25, RPS26, RPS27, RPS27A, RPS27L, RPS28, RPS29, RPS3, RPS3A, RPS4X, RPS4Y1, RPS5, RPS6, RPS7, RPS8, RPS9, RPSA, RRAD, RRAGA, RSL24D1, RTL5, RTL8A, RTL8B, RTL8C, RTRAF, RUFY3, RUVBL2, RWDD1, RYBP, S100A10, S100A11, S100A13, S100A16, S100A6, S100B, SAMD4A, SAMM50, SARNP, SAT1, SAT2, SAV1, SBDS, SBNO1, SCAF11, SCAND1, SCCPDH, SCD, SCP2, SCP2D1, SCRG1, SDC4, SDCBP, SDHAF2, SDHC, SDHD, SEC11A, SEC14L1, SEC61B, SEC61G, SECISBP2, SELENOH, SELENOK, SELENOM, SELENOP, SELENOS, SELENOT, SELENOW, SEMA6C, SEMA7A, SENP2, SERBP1, SERF2, SERINC3, SERP2, SERPINB6, SERPINF1, SERPING1, SERTAD3, SESN3, SETD3, SETD9, SETX, SF3A2, SF3B6, SFMBT1, SFPQ, SFT2D1, SH3BGRL, SH3BGRL3, SH3BP5, SH3GL3, SH3GLB1, SH3RF2, SHCBP1L, SIK3, SIN3B, SINHCAF, SIRT1, SKAP2, SKP1, SLAIN2, SLBP, SLC12A5, SLC16A1, SLC16A3, SLC1A6, SLC25A28, SLC25A29, SLC25A3, SLC25A33, SLC25A36, SLC25A37, SLC25A4, SLC25A5, SLC25A6, SLC26A8, SLC30A3, SLC38A2, SLC38A7, SLC39A13, SLC39A3, SLC39A4, SLC40A1, SLC44A2, SLC4A1AP, SLC5A3, SLC66A2, SLC6A8, SLC71A1, SLC7A2, SLC7A4, SLC7A5, SLCO3A1, SLF2, SLIRP, SLK, SMAP1, SMARCA1, SMARCA2, SMARCB1, SMARCC1, SMARCD2, SMARCE1, SMC4, SMC6, SMCP, SMDT1, SMG7, SMIM1, SMIM10, SMIM20, SMIM26, SMIM30, SMIM47, SMKR1, SMOC1, SMS, SNAP29, SNAPC3, SNAPIN, SNCG, SNRNP27, SNRPB, SNRPB2, SNRPD1, SNRPD2, SNRPE, SNRPF, SNRPG, SNRPN, SNX17, SNX3, SNX4, SNX7, SOCS3, SOCS7, SOD1, SOD3, SORBS3, SORT1, SOS2, SOX2, SOX6, SOX9, SPA17, SPACA1, SPACA3, SPACA4, SPACA7, SPACA9, SPACDR, SPAG17, SPAG6, SPAG7, SPAG9, SPANXB1, SPARC, SPARCL1, SPATA12, SPATA17, SPATA18, SPATA19, SPATA20, SPATA22, SPATA24, SPATA3, SPATA33, SPATA4, SPATA46, SPATA6, SPATA7, SPATA9, SPATS1, SPCS2, SPEM1, SPEM2, SPESP1, SPG21, SPIN1, SPINK2, SPMIP3, SPMIP4, SPMIP5, SPMIP6, SPMIP9, SPOCK1, SPOCK2, SPTAN1, SPTBN1, SPZ1, SQSTM1, SRA1, SREK1, SRI, SRP14, SRP9, SRPK1, SRPK2, SRPRB, SRRM2, SRRT, SRSF11, SSBP1, SSR2, SSR3, SSX2IP, ST3GAL4, ST6GALNAC2, ST7L, STAR, STARD10, STAT6, STK11, STK31, STK33, STK35, STK39, STK40, STMP1, STOML2, STRAP, STRBP, STT3B, STX2, SUB1, SUCO, SUDS3, SUGP2, SUMO1, SUMO2, SUN1, SUN2, SUPT20H, SUPT4H1, SUPT5H, SURF2, SUSD3, SWI5, SYCE3, SYCP1, SYCP2, SYNCRIP, SYNE1, SYNE2, SYNPO2, SYPL1, TACC1, TAF10, TAF11, TAF3, TAGLN2, TALDO1, TAOK1, TAOK3, TAPT1, TATDN1, TAX1BP3, TBC1D21, TBCA, TBCB, TBL1X, TBL2, TBPL1, TCEAL1, TCEAL4, TCEAL8, TCEAL9, TCFL5, TCP10L, TCP11, TEKT1, TEKT2, TEKT5, TEKTIP1, TENT5C, TES, TEX26, TEX30, TEX35, TEX38, TEX44, TEX46, TF, TFAM, TFDP2, TFF3, TGIF1, TGOLN2, THAP5, THEMIS2, THNSL2, THOC2, THUMPD3, TIMD4, TIMM13, TIMM17B, TIMM8B, TIMP1, TIMP2, TIMP3, TIPARP, TIPE1, TJP1, TKT, TLE4, TLK2, TLN1, TM2D3, TMA7, TMBIM6, TMCO2, TMCO5A, TMED2, TMEM106C, TMEM120A, TMEM130, TMEM134, TMEM147, TMEM14A, TMEM14B, TMEM14C, TMEM167A, TMEM179B, TMEM181, TMEM191C, TMEM210, TMEM219, TMEM225B, TMEM230, TMEM247, TMEM248, TMEM256, TMEM258, TMEM259, TMEM270, TMEM31, TMEM50A, TMEM52, TMEM53, TMEM70, TMF1, TMSB10, TMSB4X, TMX4, TNFAIP2, TNFSF9, TNIK, TNKS, TNP1, TNP2, TNPO2, TOM1L2, TOMM5, TOMM7, TOP1, TP53BP1, TP53INP2, TP53TG5, TPD52L3, TPGS1, TPGS2, TPI1, TPP2, TPPP2, TPR, TPST2, TPT1, TRABD2A, TRAF4, TRAPPC1, TRAPPC12, TRIM13, TRIM16, TRIM24, TRIM25, TRIM28, TRIM33, TRIM36, TRIM55, TRIM69, TRIP12, TRIP6, TRMT112, TRMT5, TSACC, TSC22D4, TSEN34, TSGA10, TSKS, TSLIG1, TSLIG3A, TSPAN16, TSPAN6, TSPO, TSPYL1, TSPYL2, TSPYL5, TSSK1B, TSSK2, TSSK3, TSSK6, TTC17, TTC29, TTC39A, TTC7A, TTC8, TTLL5, TUBA1A, TUBA1B, TUBA3C, TUBA3D, TUBA4A, TUBB, TUBB4A, TUBB4B, TUBG1, TUG1, TXN, TXN2, TXNDC17, TXNDC2, TXNIP, TXNL1, TXNL4A, TYSND1, UBAC1, UBB, UBE2D1, UBE2E3, UBE2H, UBE2I, UBE2J1, UBE2K, UBE2L3, UBE2M, UBE2N, UBE2R2, UBE2S, UBFD1, UBL3, UBL4B, UBL5, UBN1, UBN2, UBQLN3, UBR4, UBR5, UBTD1, UBTD2, UBXN4, UFC1, UNC119, UQCC4, UQCC5, UQCR10, UQCR11, UQCRB, UQCRC1, UQCRC2, UQCRFS1, UQCRH, UQCRQ, URI1, UROD, USP1, USP2, USP22, USP25, USP7, UTP11, UTRN, UXT, VAMP2, VCF1, VCL, VDAC1, VIM, VKORC1, VPS29, VPS53, VRK3, VSIG1, VSTM4, VWA3B, WAC, WAPL, WASF1, WASHC3, WBP1L, WDR13, WDR26, WDR53, WDR74, WDR83OS, WFDC6, WHRN, WIPI2, WNK1, WNK3, XPO1, XPO6, XTBD1, XYLT2, YBX1, YBX2, YBX3, YIF1A, YLPM1, YPEL1, YWHAE, YWHAQ, YWHAZ, ZBBX, ZBTB18, ZBTB20, ZBTB44, ZC2HC1C, ZC3H11A, ZC3H11D, ZC3H13, ZC3H14, ZC3HAV1, ZDHHC14, ZDHHC19, ZDHHC3, ZFAND3, ZFAND4, ZFP36L2, ZFP91, ZKSCAN1, ZMAT2, ZMYM2, ZMYM4, ZMYND10, ZMYND8, ZNF106, ZNF302, ZNF428, ZNF451, ZNF580, ZNF638, ZNF677, ZNF711, ZNF771, ZNF91, ZNHIT2, ZNRF4, ZPBP, ZPBP2, ZRANB2, ZYG11B
